Paper: PMC11904521
Gene lists read by software from the paper's tables and supplementary files (Rummagene). Names were converted to human gene symbols, whatever the organism studied; row order is not kept.

Column: main.nxml-Table_1-Gene
Genes (24): MNX1, GATA3, GAPDH, EN1, VSX2, CHAT, HOXC5, PAX7, HOXB4, HOXC6, SIM1, PAX6, NKX6-1, SLC17A6, SOX2, HOXA2, GAD1, OLIG2, SOX10, HOXC9, ISL1, FABP7, FOXA2, EVX1
